Paper: PMC10849540
Gene lists read by software from the paper's tables and supplementary files (Rummagene). Names were converted to human gene symbols, whatever the organism studied; row order is not kept.

Column: nihpp-2024.01.22.576667v1.nxml-Table_3-Type
Genes (8): CCNB1 SPIB IRF8 KAT2A ARHGAP9 HCST NRG1 ACVRL1

Column: media-1.pdf-5-Gene
Genes (23): SELL AIM2 IKZF1 CD3E CD48 PSMB9 LAT ARHGAP9 TMIGD2 CCR7 PATL2 CLEC4C BEND4 SPIB HLA-F IL32 IRF8 TMC8 TIMD4 MAP4K1 TBC1D10C RASGRP2 LAG3

Column: media-1.pdf-6-Gene
Genes (14): GLT1D1 HK3 S100A9 CMTM2 CSF3R BCL6 NCF4 CR1 SLC11A1 SULT1B1 LIN7A MGAM2 ALOX5 GCA
